Paper: PMC12577385
Source: Rummagene, which extracts columns of genes from supplementary tables. Genes are given as human symbols even where the study used another organism, and not in the table's order.

Column: 12937_2025_1234_MOESM2_ESM.xlsx-Table_S2-Unnamed_2
Genes (34): ACTN2 AOAH ATP10B ATXN10 BDH2 C1orf167 CARD8 CCSER1 CD68 CDK14 CENPQ COLEC12 COMMD1 COQ5 CPNE7 CSMD1 CUBN CYTIP DGKB DNAH9 DUSP18 EFCAB6 ESF1 FAM241B GAP43 GFRA2 GRID1 HECTD3 LPIN2 MFAP3 NOX4 OR4E2 SLC17A1 SPON1
